Paper: PMC8478641
Source: Rummagene, which extracts columns of genes from supplementary tables. Genes are given as human symbols even where the study used another organism, and not in the table's order.

Column: 41375_2021_1333_MOESM2_ESM.xlsx-NUTM1_PdL-5_partner
Caption: [2] to a total of 85 NUTM1-rearranged cases (Supplementary Fig. S2 and Supplementary Table **S5**)  Supplemental Table 5
Genes (9): ACIN1, BRD9, SLC12A6, ATAD5, RUNX1, CUX1, IKZF1, ZNF618, AFF1

Column: 41375_2021_1333_MOESM2_ESM.xlsx-NUTM1_Gu_et_al_2019-5_partner
Caption: [2] to a total of 85 NUTM1-rearranged cases (Supplementary Fig. S2 and Supplementary Table **S5**)  Supplemental Table 5
Genes (5): CUX1, SLC12A6, ACIN1, IKZF1, ZNF618

Column: 41375_2021_1333_MOESM2_ESM.xlsx-NUTM1_Interfant-5_partner
Caption: [2] to a total of 85 NUTM1-rearranged cases (Supplementary Fig. S2 and Supplementary Table **S5**)  Supplemental Table 5
Genes (6): AFF1, CUX1, ZNF618, CHD4, BRD9, ACIN1
